Paper: PMC7670249
Gene lists read by software from the paper's tables and supplementary files (Rummagene). Names were converted to human gene symbols, whatever the organism studied; row order is not kept.

Column: mmc2.xls-corResult-A_total_of_808_immune-related_lncRNAs_were_identified_by_co-expression_analysis
Caption: between known ir-genes and lncRNAs. A total of 808 irlncRNAs were identified (shown in **Table S1**)  Table S1. A Total of 808 Immune-Related lncRNAs Were Identified by Co-expression Analysis
Genes (677): A2M, ABCC4, ACO1, ACTG1, ACVR1B, ACVR2A, ACVR2B, ACVRL1, ADAR, ADIPOR1, ADIPOR2, ADM2, ADRB2, ADRM1, AGER, AGTR1, AHNAK, AKT1, AKT2, AKT3, ANGPTL1, ANGPTL2, ANGPTL3, ANGPTL4, ANXA6, AP3B1, APLNR, APOBEC3C, APOBEC3F, APOBEC3G, APOH, APOM, AQP9, AR, AREG, ARG2, AVPR1A, AZGP1, B2M, BCL10, BCL3, BECN1, BID, BIRC5, BMP1, BMP4, BMP6, BMP8B, BMPR1A, BMPR2, BPHL, BRAF, BRD8, BTK, C3, C3AR1, C5AR1, C8G, CACYBP, CALCA, CALCRL, CANX, CARD11, CASP3, CAT, CBL, CBLB, CBLC, CCL13, CCL14, CCL16, CCL18, CCL19, CCL2, CCL21, CCL23, CCL26, CCL28, CCL3, CCL3L3, CCL4, CCL4L2, CCL5, CCL8, CCR1, CCR5, CCR7, CCRL2, CD14, CD1C, CD209, CD247, CD320, CD3D, CD3E, CD4, CD40, CD48, CD72, CD74, CD79A, CD79B, CD86, CD8A, CD8B, CDC42, CDH1, CDK4, CETP, CHGA, CHIT1, CHP2, CHUK, CIITA, CKLF, CLCF1, CLDN4, CLEC11A, CMKLR1, CMTM3, CMTM4, CMTM6, CMTM7, CMTM8, CNTFR, COLEC12, CRABP2, CREB1, CRIM1, CRIPTO, CRLF1, CRLF3, CRP, CSF1, CSF1R, CSF2RA, CSF2RB, CSF3R, CSK, CSRP1, CTF1, CTLA4, CTSB, CTSE, CTSS, CX3CL1, CXCL1, CXCL10, CXCL11, CXCL12, CXCL13, CXCL14, CXCL17, CXCL5, CXCL6, CXCL9, CXCR3, CXCR4, CXCR6, CYBB, CYLD, DAXX, DCK, DDX17, DEFA5, DEFB1, DEFB132, DES, DKK1, DLL4, DUOX2, EBI3, ECD, EDN1, EDNRA, EDNRB, EED, EGFR, EIF2AK2, ELAVL1, ELN, ENG, EPO, EPOR, ERAP1, ESR1, F2R, F2RL1, FABP3, FABP4, FABP5, FAM3C, FAS, FCER1G, FCGR2B, FCGR3A, FCGRT, FGA, FGF12, FGF19, FGF2, FGFR1, FGFR2, FGFR3, FGFR4, FGFRL1, FGR, FLT1, FLT3LG, FLT4, FPR1, FYN, GBP2, GCGR, GDF11, GDF7, GDNF, GHR, GMFB, GMFG, GNAI1, GNLY, GNRH2, GPI, GRB2, GREM2, GRN, GSK3B, GUCA2A, GZMB, HCK, HCST, HDAC1, HDGF, HFE, HLA-A, HLA-B, HLA-C, HLA-DMA, HLA-DMB, HLA-DOA, HLA-DOB, HLA-DPA1, HLA-DPB1, HLA-DQA1, HLA-DQA2, HLA-DQB1, HLA-DRA, HLA-DRB1, HLA-DRB5, HLA-E, HLA-F, HLA-G, HMGB1, HNF4A, HNF4G, HRAS, HRG, HSP90AB1, HSPA1A, HSPA1B, HSPA1L, HSPA2, HSPA4, HSPA6, ICAM2, IDO1, IFIH1, IFITM1, IFNAR2, IFNGR1, IFNGR2, IGF1R, IGF2, IGF2R, IKBKB, IKBKE, IKBKG, IL10RA, IL10RB, IL11RA, IL12RB1, IL13RA2, IL15RA, IL16, IL17RA, IL17RC, IL17RE, IL18, IL18R1, IL1R1, IL1RAP, IL20RB, IL22RA1, IL23A, IL27, IL27RA, IL2RB, IL2RG, IL33, IL34, IL3RA, IL4R, IL6R, IL6ST, IL7, IL7R, ILK, INHA, INHBB, INHBC, INPP5D, IREB2, IRF1, IRF3, IRF9, ISG15, ISG20, ISG20L2, ITGAL, ITGAV, ITGB2, JAG1, JAG2, JAK1, JAK2, JUND, KCNH2, KDR, KITLG, KLKB1, KNG1, KRAS, LANCL1, LBP, LCK, LCN12, LCN2, LCP2, LECT2, LEFTY1, LEPR, LGMN, LGR4, LGR5, LIF, LIMS1, LMBR1, LMBR1L, LPA, LRP1, LTB, LTB4R, LTBP1, LTBP2, LTBP4, LYN, MALT1, MAP2K1, MAP2K2, MAP3K14, MAP3K8, MAPK1, MAPK14, MAPK3, MAPK8, MASP1, MASP2, MAVS, MCHR1, MDK, MET, MICA, MICB, MIF, MMP12, MMP9, MR1, MSR1, MX2, NCK1, NCK2, NDRG1, NEDD4, NENF, NEO1, NFAT5, NFATC1, NFATC2, NFATC3, NFATC4, NFKB1, NFKBIA, NFKBIB, NFKBIE, NFKBIZ, NFYA, NFYC, NGF, NGFR, NLRX1, NMB, NOD1, NPR3, NR1D2, NR1H2, NR1H3, NR1I2, NR1I3, NR2C1, NR2C2, NR2F2, NR2F6, NR3C1, NR3C2, NR5A2, NR6A1, NRAS, NRP1, NRP2, NTS, NUDT6, OGFR, OGN, OLR1, ORM1, ORM2, OSGIN1, OSMR, OXT, OXTR, PAK1, PAK2, PAK4, PCSK1, PDCD1, PDGFA, PDGFB, PDGFC, PDGFD, PDGFRA, PDGFRB, PDGFRL, PDIA2, PF4V1, PGC, PGF, PI3, PIK3CA, PIK3CB, PIK3CD, PIK3R1, PIK3R3, PIK3R5, PLA2G2A, PLAU, PLAUR, PLCG1, PLCG2, PLSCR1, PLTP, PLXNA1, PLXNA3, PLXNB1, PLXNB2, PLXND1, PML, PPARA, PPARD, PPARG, PPIA, PPP3CA, PPP3CB, PPP3CC, PPP3R1, PPP4C, PRDX1, PRDX2, PRF1, PRKCA, PRLR, PROC, PROCR, PSMB8, PSMC1, PSMC2, PSMC3, PSMC4, PSMC5, PSMC6, PSMD1, PSMD10, PSMD11, PSMD13, PSMD14, PSMD2, PSMD3, PSMD4, PSMD5, PSMD6, PSMD8, PSME1, PSME2, PSME3, PSPN, PTAFR, PTGDS, PTGER4, PTGFR, PTH1R, PTH2R, PTHLH, PTK2, PTK2B, PTN, PTPN11, PTPN6, PTPRC, RABEP2, RAC1, RAC2, RAC3, RAF1, RARA, RARG, RASGRP3, RBP1, RBP2, RBP4, RBP5, REG1A, REG3G, RELA, RELB, RFX5, RFXANK, RFXAP, RHOA, RIGI, RNASEL, RORA, RORC, RSAD2, RXRB, RXRG, S100A1, S100A10, S100A11, S100A13, S100A14, S100A16, S100A2, S100A3, S100A6, S100A8, S100A9, S100B, S100P, S1PR1, S1PR2, SAA1, SAA2, SBDS, SCT, SCTR, SDC1, SDC2, SDC3, SDC4, SECTM1, SEMA3B, SEMA4A, SEMA4B, SEMA4C, SEMA4D, SEMA4G, SEMA5A, SEMA5B, SEMA6A, SEMA6B, SEMA7A, SERPIND1, SH2D1A, SHC1, SKIC2, SLC29A3, SLC40A1, SOCS1, SOCS3, SOD1, SOS1, SOS2, SP1, SPP1, SRC, SSTR1, SSTR2, SSTR5, STAT1, STAT3, STC2, SYK, SYTL1, TANK, TAP1, TAP2, TAPBP, TAPBPL, TBK1, TCF7L2, TEC, TEK, TFR2, TFRC, TGFA, TGFB1, TGFB2, TGFB3, TGFBR1, TGFBR2, THRA, THRB, TIE1, TINAGL1, TK2, TLR1, TLR2, TLR3, TLR4, TMPRSS6, TMSB10, TMSB4X, TNC, TNFRSF10A, TNFRSF10B, TNFRSF10C, TNFRSF11B, TNFRSF12A, TNFRSF14, TNFRSF18, TNFRSF19, TNFRSF1B, TNFRSF21, TNFRSF25, TNFRSF4, TNFSF12, TNFSF13, TNFSF13B, TNFSF9, TOR2A, TPM2, TPT1, TRAF3, TRIM22, TRIM27, TRIM5, TRPC4AP, TXLNA, TYK2, TYMP, TYROBP, UBR1, UBXN1, UCN, UNC93B1, VAV1, VAV2, VAV3, VEGFB, VEGFC, VIM, WNT5A, XCL1, XCL2, ZAP70, ZC3HAV1, ZYX
